Source: Rummagene, which extracts columns of genes from supplementary tables. Genes are given as human symbols even where the study used another organism, and not in the table's order.

Genes (10): CEP68, NDN, UGT1A8, EDAR, SLC20A1, UNC5B, UGT1A10, EIF4G1, LRRC59, SCARB1
Column: mmc3.csv--Unnamed_1
Caption: Supplementary Table 2

Genes (186): MSH2, PPIF, MSI2, SPAG16, HIVEP3, RPS2, SEC22B, SOX6, ANK1, PI4K2A, SEMA6D, HHAT, MEGF8, TCF20, ABCG1, PLEKHG5, SGSM1, NFATC2, SKIC3, PDX1, LYZ, TGFB1, CAPN14, AK4, AFAP1L1, ANKRD13B, ACVR1, SYNGR2, DCAF16, TESC, AGFG1, ARNT2, FABP6, TBC1D5, TTC7A, FDFT1, ANXA4, SLC12A7, MBP, CPOX, CADM1, NXN, SPTBN1, PDE4DIP, ABCA1, RASEF, SHANK2, TMEM176A, SH3GL2, TIAM2, CARD11, ACADVL, TMEM51, RMDN2, MRPS35, RARB, EPB41L2, DCK, RNF220, TCF7L2, NFATC1, RASAL2, CYFIP1, DYRK3, PAQR4, COL4A1, EGLN3, ECM1, KIFAP3, BET1L, ARHGAP19, DEPDC1, LRP8, CLCN6, HYDIN, LNX1, FXR1, PHF3, SERINC5, KAZN, PIGL, CLYBL, RGS9, PFKFB2, NEURL1, RASSF3, GALNT8, ZNF229, SYNM, SNTB1, TRIM4, MVB12B, SHC1, PHLDB2, TGFBR2, RDX, LIMK2, DNAAF9, PMEPA1, FRMD4B, SORBS1, IDH1, CAMK2D, GBA3, PTPRA, HEXA, UBE2V1, GNAI2, ATP11A, CLK3, GRAMD1B, AUTS2, IGFBP4, DOCK1, INPP4B, ZNF706, MGAT2, SCGN, FMNL2, FAM20C, CAMKK2, ACSL6, AGAP1, MST1R, BTF3L4, RCN1, CLINT1, EIF4G1, SCOC, CCDC88A, PCLO, DHCR24, NFIX, NREP, EPN1, SCARA3, SLC4A4, OSBPL9, ANXA2, TMEM176B, TMOD3, CEP85, YBX3, NT5DC3, WNK2, TJP2, TOR1AIP2, CDH3, CDKN1A, GNB1L, PARD3B, KLHL5, STX12, DLL1, PEX7, CSNK1G3, TUBA4A, HMGXB4, WWP2, PSTPIP2, MAP2K5, RTTN, CTSB, RASD1, SPEF2, CCNG2, NR1D1, CCBE1, PTK7, HS2ST1, RBM38, P4HA2, AKNA, MGAM, CHURC1-FNTB, SPRY4, SRSF10, PTP4A3, LPO, FAM117A, APOBR, FOXO1, LYRM2, TRAF2, SLC20A1, DHX30
Column: mmc4.csv--Unnamed_1
Caption: Supplementary Table 3

Genes (146): ANXA2, COL1A1, STMN3, HIVEP3, SPRN, MPP3, STK39, CLDN12, SBF1, TPH2, AMPD3, FAM13A, IGFBP4, NEGR1, MOBP, ANKRD13D, SPATA20, HSD11B2, KAZALD1, PLEKHH3, FKBP5, CDC6, CACNA2D2, INPP5D, RASSF3, DLL1, PDIK1L, CCDC167, CHURC1-FNTB, THRB, LYZ, BEGAIN, ARHGEF10L, ASXL3, MCF2L, CCDC7, SACK1G, ADAMTSL3, LPIN1, TNNI1, ERP27, KIT, GRK4, ZBTB20, RHBDL1, COTL1, SIK3, CACNA2D4, CEACAM7, AZGP1, XAF1, ZNRF2, IRF2BPL, PIP5KL1, RBM33, SNRPN, TLL2, PRDM16, SPOCK2, SLC20A1, KCNB1, SVOPL, AACS, FXR1, SGSM1, DGKE, ECM1, HDAC4, P4HA2, SH3D19, SLC38A9, PPFIBP2, MAST4, SSUH2, RAB3B, PPP4R2, GNAZ, SHANK2, NFIX, RASSF1, SMIM3, TACC1, ZNF608, IL15, PFDN4, PSD3, AKNA, CLN3, DST, KYNU, CYP2W1, NR1D1, LNX1, RPS6KA4, OR5AS1, CNTNAP1, PLCXD3, SRL, RPS3, CCDC88A, DNAAF9, FRMD4A, COL7A1, MYH9, ABCC9, PRDM11, TOM1L2, CD226, TBC1D24, CLIP2, ELFN2, C1QTNF6, PRR5L, ACSL6, IFIH1, ESYT3, SAMD4A, PNPLA7, SLC13A3, TNRC18, ZNF382, SP3, WNT11, DPF3, WDTC1, MTHFD1, SEMA6D, ACOT7, RNF130, OTUD7A, ABCG1, HSD17B12, TMEM131, CTR9, KCTD7, SWT1, ITM2C, MST1R, ANXA4, RIMBP2, AGAP1, TRIM5, CCDC144A, PER2, SPAG16, TMEM63C
Column: mmc2.csv--Unnamed_1
Caption: Supplementary Table 1

Genes (54): SCFD2, CADM1, NAV2, AGAP1, JAZF1, KDM6B, EPHA2, PGM5, ZBTB7B, CAPN13, PDGFB, FOXN3, IRF2BPL, SMIM3, ETS1, RAB8B, SLC12A6, STMN3, PSD3, THSD4, NFATC1, PTPRG, YBX3, GPR37L1, KIAA1217, CA8, CMIP, HS1BP3, PDE4DIP, MGAM, THRB, SPINK1, PAK1, CENPH, PFKFB2, ACSL1, DLL1, MCAM, LDLRAD4, ACSM3, CNTNAP1, ATRN, STK24, SH3TC1, APLP1, SH3D19, FDPS, CAMK1D, FA2H, CIITA, SLC18A1, CPXM2, FOXO1, APCDD1
Column: mmc5.csv--Unnamed_1
Caption: Supplementary Table 4

Paper: PMC9703134
